Paper: PMC12492921
Gene lists read by software from the paper's tables and supplementary files (Rummagene). Names were converted to human gene symbols, whatever the organism studied; row order is not kept.

Column: 12943_2025_2439_MOESM2_ESM.pdf-1-A549
Genes (5): GAPDH GPX4 HSPA8 LRRK2 MEF2D
